Paper: PMC7931559
Gene lists read by software from the paper's tables and supplementary files (Rummagene). Names were converted to human gene symbols, whatever the organism studied; row order is not kept.

Column: 12887_2021_Article_2575.nxml--Gene
Caption: Of the **2**  Mutations in genes associated with monogenic diabetesHNF1BKCNJ11WFS1INSRFOXP3SLC2A2EIF2AK3CFTRMTTL1
Genes (8): HNF1B, EIF2AK3, WFS1, KCNJ11, INSR, FOXP3, SLC2A2, CFTR
